Paper: PMC8056083
Source: Rummagene, which extracts columns of genes from supplementary tables. Genes are given as human symbols even where the study used another organism, and not in the table's order.

Column: Table_1.XLSX-Supplemental_Table_1-Supplemental_Table_1
Caption: were subjected to advanced analysis. TMB score was calculated from a 450-gene panel data (**Supplementary Table 1**)  Click here for additional data file
Genes (8): ALK, APC, BRAF, CCND1, CD274, CDK4, CDK6, CDKN2A

Column: Table_1.XLSX-Supplemental_Table_1-Unnamed_1
Caption: were subjected to advanced analysis. TMB score was calculated from a 450-gene panel data (**Supplementary Table 1**)  Click here for additional data file
Genes (10): CDKN2B, EGFR, ERBB2, ERBB4, ESR1, KIT, KRAS, MAP2K1, MET, MLH1

Column: Table_1.XLSX-Supplemental_Table_1-Unnamed_2
Caption: were subjected to advanced analysis. TMB score was calculated from a 450-gene panel data (**Supplementary Table 1**)  Click here for additional data file
Genes (10): MSH2, MSH6, MTOR, NRAS, NTRK1, NTRK3, PALB2, PDCD1, PDGFRA, PIK3CA

Column: Table_1.XLSX-Supplemental_Table_1-Unnamed_3
Caption: were subjected to advanced analysis. TMB score was calculated from a 450-gene panel data (**Supplementary Table 1**)  Click here for additional data file
Genes (7): PMS2, PTEN, RET, ROS1, TP53, TSC1, TSC2

Column: Table_2.XLS-Supplemental_Table_2-Supplemental_Table_2
Caption: the U.S. National Centre for Biotechnology Information's Single Nucleotide Polymorphism Database were not counted (1**2**)  Click here for additional data file
Genes (30): ABL1, ABL2, ACVR1B, ACVR2A, ADAM29, ADGRA2, AKT1, AKT2, AKT3, ALK, AMER1, APC, APEX1, AR, ARAF, ARFRP1, ARID1A, ARID1B, ARID2, ASXL1, ATF1, ATM, ATR, ATRX, AURKA, AURKB, AXIN1, AXIN2, AXL, BAP1

Column: Table_2.XLS-Supplemental_Table_2-Unnamed_1
Caption: the U.S. National Centre for Biotechnology Information's Single Nucleotide Polymorphism Database were not counted (1**2**)  Click here for additional data file
Genes (30): BARD1, BCL2, BCL2L1, BCL2L11, BCL2L2, BCL6, BCOR, BCORL1, BCR, BIRC5, BLK, BLM, BMPR1A, BMX, BRAF, BRCA1, BRCA2, BRD4, BRIP1, BTG1, BTK, CAMTA1, CARD11, CBFB, CBL, CCND1, CCND2, CCND3, CCNE1, CD274

Column: Table_2.XLS-Supplemental_Table_2-Unnamed_2
Caption: the U.S. National Centre for Biotechnology Information's Single Nucleotide Polymorphism Database were not counted (1**2**)  Click here for additional data file
Genes (30): CD79A, CD79B, CDC73, CDH1, CDK12, CDK4, CDK6, CDK8, CDKN1A, CDKN1B, CDKN2A, CDKN2B, CDKN2C, CEBPA, CFTR, CHD2, CHD4, CHEK1, CHEK2, CIC, COL1A1, CRBN, CREB3L1, CREB3L2, CREBBP, CRKL, CRLF2, CSF1, CSF1R, CSK

Column: Table_2.XLS-Supplemental_Table_2-Unnamed_3
Caption: the U.S. National Centre for Biotechnology Information's Single Nucleotide Polymorphism Database were not counted (1**2**)  Click here for additional data file
Genes (30): CSNK1A1, CTCF, CTNNA1, CTNNB1, CUL3, CXCR4, CYLD, CYP17A1, CYP2D6, DAXX, DDR1, DDR2, DICER1, DNMT3A, DOT1L, DPYD, EGF, EGFR, EMSY, EP300, EPCAM, EPHA2, EPHA3, EPHA5, EPHA7, EPHB1, ERBB2, ERBB3, ERBB4, ERCC1

Column: Table_2.XLS-Supplemental_Table_2-Unnamed_4
Caption: the U.S. National Centre for Biotechnology Information's Single Nucleotide Polymorphism Database were not counted (1**2**)  Click here for additional data file
Genes (30): ERG, ERRFI1, ESR1, ETV1, ETV4, ETV5, ETV6, EWSR1, EZH2, FAM135B, FANCA, FANCC, FANCD2, FANCE, FANCF, FANCG, FANCL, FANCM, FAS, FAT1, FAT3, FAT4, FBXW7, FEN1, FEV, FGF10, FGF12, FGF14, FGF19, TENT5C

Column: Table_2.XLS-Supplemental_Table_2-Unnamed_5
Caption: the U.S. National Centre for Biotechnology Information's Single Nucleotide Polymorphism Database were not counted (1**2**)  Click here for additional data file
Genes (30): FGF23, FGF3, FGF4, FGF6, FGF7, FGFR1, FGFR2, FGFR3, FGFR4, FGR, FH, FLCN, FLI1, FLT1, FLT3, FLT4, FOS, FOXL2, FOXO1, FOXP1, FRS2, FUBP1, FUS, FYN, GABRA6, GATA1, GATA2, GATA3, GATA4, GATA6

Column: Table_2.XLS-Supplemental_Table_2-Unnamed_6
Caption: the U.S. National Centre for Biotechnology Information's Single Nucleotide Polymorphism Database were not counted (1**2**)  Click here for additional data file
Genes (30): GID4, GLI1, GLI2, GLI3, GNA11, GNA13, GNAQ, GNAS, GRIN2A, GRM3, GSK3B, H3-3A, HCK, HDAC9, HGF, HNF1A, HRAS, HSD3B1, HSP90AA1, HTATIP2, IDH1, IDH2, IGF1R, IGF2, IKBKE, IKZF1, IL7R, INHBA, INPP4B, IRF2

Column: Table_2.XLS-Supplemental_Table_2-Unnamed_7
Caption: the U.S. National Centre for Biotechnology Information's Single Nucleotide Polymorphism Database were not counted (1**2**)  Click here for additional data file
Genes (30): IRF4, IRS2, ITK, JAK1, JAK2, JAK3, JUN, KAT6A, KDM5A, KDM5B, KDM5C, KDM6A, KDR, KEAP1, KEL, KIT, KLHL6, KMT2A, KMT2C, KMT2D, KRAS, LCK, LIMK1, LMO1, LRP1, LRP1B, LRP2, LYN, LZTR1, MACC1

Column: Table_2.XLS-Supplemental_Table_2-Unnamed_8
Caption: the U.S. National Centre for Biotechnology Information's Single Nucleotide Polymorphism Database were not counted (1**2**)  Click here for additional data file
Genes (30): MAGI2, MAP2K1, MAP2K2, MAP2K4, MAP3K1, MAP3K13, MAP4K5, MCL1, MDM2, MDM4, MED12, MEF2B, MEN1, MERTK, MET, MGMT, MITF, MLH1, MPL, MRE11, MS4A1, MSH2, MSH6, MST1R, MTOR, MUTYH, MYB, MYC, MYCL, MYCN

Column: Table_2.XLS-Supplemental_Table_2-Unnamed_9
Caption: the U.S. National Centre for Biotechnology Information's Single Nucleotide Polymorphism Database were not counted (1**2**)  Click here for additional data file
Genes (30): MYD88, NBN, NCOA2, NCOR1, NEK11, NF1, NF2, NFE2L2, NFIB, NFKBIA, NKX2-1, NOTCH1, NOTCH2, NOTCH3, NOTCH4, NPM1, NR4A3, NRAS, NRG1, NRG3, NSD1, NTRK1, NTRK2, NTRK3, NUP93, PAK3, PALB2, PARP1, PARP2, PRKN

Column: Table_2.XLS-Supplemental_Table_2-Unnamed_10
Caption: the U.S. National Centre for Biotechnology Information's Single Nucleotide Polymorphism Database were not counted (1**2**)  Click here for additional data file
Genes (29): PARP3, PARP4, PAX5, PBRM1, PDCD1, PDCD1LG2, PDGFB, PDGFRA, PDGFRB, PDK1, PIK3C2B, PIK3CA, PIK3CB, PIK3CD, PIK3CG, PIK3R1, PIK3R2, PKD2, PLA2G1B, PLCG2, PMS2, POLB, POLD1, POLE, PPP2R1A, PRDM1, PREX2, PRKACA, PRKAR1A

Column: Table_2.XLS-Supplemental_Table_2-Unnamed_11
Caption: the U.S. National Centre for Biotechnology Information's Single Nucleotide Polymorphism Database were not counted (1**2**)  Click here for additional data file
Genes (30): PRKCI, PRKDC, PRSS1, PRSS8, PTCH1, PTEN, PTK2, PTK6, PTPN11, QKI, RAC1, RAD50, RAD51, RAD51B, RAD51C, RAD51D, RAD52, RAD54B, RAD54L, RAF1, RANBP2, RARA, RB1, RBM10, RECQL, REL, RELA, RELB, RET, RHBDF2

Column: Table_2.XLS-Supplemental_Table_2-Unnamed_12
Caption: the U.S. National Centre for Biotechnology Information's Single Nucleotide Polymorphism Database were not counted (1**2**)  Click here for additional data file
Genes (30): RHOA, RICTOR, RNF43, ROCK1, ROCK2, ROS1, RPTOR, RUNX1, RUNX1T1, RXRA, SDHA, SDHB, SDHC, SDHD, SETD2, SF3B1, SIK1, SLIT2, SMAD2, SMAD3, SMAD4, SMARCA4, SMARCB1, SMARCD1, SMO, SNCAIP, SOCS1, SOX10, SOX2, SOX9

Column: Table_2.XLS-Supplemental_Table_2-Unnamed_13
Caption: the U.S. National Centre for Biotechnology Information's Single Nucleotide Polymorphism Database were not counted (1**2**)  Click here for additional data file
Genes (30): SPEN, SPINK1, SPOP, SPTA1, SRC, SRMS, SS18, SSX1, STAG2, STAT3, STAT4, STK11, STK24, SUFU, SYK, TAF1, TBX3, TCF7L2, TEK, TERT, TET1, TET2, TET3, TFE3, TGFBR1, TGFBR2, TIE1, TIPARP, TMPRSS2, TNFAIP3

Column: Table_2.XLS-Supplemental_Table_2-Unnamed_14
Caption: the U.S. National Centre for Biotechnology Information's Single Nucleotide Polymorphism Database were not counted (1**2**)  Click here for additional data file
Genes (30): CCN6, NSD2, TNFRSF14, TNFSF11, TNFSF13B, TNK2, TOP1, TOP2A, TP53, TPMT, TSC1, TSC2, TSHR, TYK2, U2AF1, UGT1A1, VEGFA, VHL, WEE1, WEE2, WT1, XIAP, XPO1, XRCC2, XRCC3, YES1, ZBTB2, ZNF217, ZNF703, ZNF750
